Paper: PMC7468336
Gene lists read by software from the paper's tables and supplementary files (Rummagene). Names were converted to human gene symbols, whatever the organism studied; row order is not kept.

Column: 41401_2019_Article_318.nxml--Gene
Genes (7): ATF4, CAT, DDIT3, EIF2AK3, GAPDH, HSPA5, SOD1
